Paper: PMC10322923
Source: Rummagene, which extracts columns of genes from supplementary tables. Genes are given as human symbols even where the study used another organism, and not in the table's order.

Column: 41467_2023_39552_MOESM8_ESM.xlsx-Source_Data_for_figures-Unnamed_130
Genes (11): PAX6, XPO1, NANOG, OTX2, CSE1L, SOX1, POU5F1, MT1M, MT1F, MT1G, MT1H
